Paper: PMC6334645
Source: Rummagene, which extracts columns of genes from supplementary tables. Genes are given as human symbols even where the study used another organism, and not in the table's order.

Column: main.nxml--Restriction_factor
Caption: and the specific virus life cycle stages at which they act are shown in **Table 1**  Known antiviral restriction factors and the stage(s) of virus life cycles that they inhibit. Asterisks indicate that these factors are discussed in detail in this review articleADAP2APOBEC3A,B,C,D,F,G*,HB4GALNT2CH25HCypA,EDDX21HERC5ISG15ISG20IFI16IFIT1,2,3,5IFITM1,2,3*KAP1 (TRIM28)LGALS3BPMOV10MXA*,B*MYPOPPAI-IPKP2PKRRNase L/OASRIN2SAMD9SAMHD1*SERINC 3,5SLFN11SPOC1StanninTetherin*TM9SF2TRIM5aTRIM22TRIM25TRIM32TRIM56VIPERIN*ZAP*ZMPSTE4
Genes (22): ADAP2, B4GALNT2, CH25H, DDX21, EIF2AK2, HERC5, IFI16, ISG15, ISG20, LGALS3BP, MOV10, MYPOP, PHF13, PKP2, RIN2, SAMD9, SLFN11, TM9SF2, TRIM22, TRIM25, TRIM32, TRIM56
